Paper: PMC12000935
Gene lists read by software from the paper's tables and supplementary files (Rummagene). Names were converted to human gene symbols, whatever the organism studied; row order is not kept.

Column: fmicb-16-1554703.nxml-Table_1-Name
Genes (5): ACSL4, GAPDH, HMOX1, SLC7A11, TJP1
